Paper: PMC4041891
Source: Rummagene, which extracts columns of genes from supplementary tables. Genes are given as human symbols even where the study used another organism, and not in the table's order.

Column: pone.0098330.s005.xlsx-Hypomethylated_TCam-2-AC008753_4
Caption: SE marker SOX17 in TCam-2 and the EC marker SOX2 in NCCIT (Figure S1, **Table S1**)  Top differentiating genes in histone modification, CpG methylation and gene expression analyses.(XLSX)  Click here for additional data file
Genes (126): ACP2 AGPAT1 AKR7A3 ARHGAP22 ARRDC4 ASTE1 ATF6B CALHM1 CALHM2 CHCHD5 CHST8 COL11A2 COL7A1 COL9A3 CPQ CRACR2A DIRAS3 DYNLT5 EGFL8 F11R FBXO15 FLCN FLOT1 FPGT FPGT-TNNI3K G6PD GATA5 GTF2H4 H1-5 H2AC16 H2AC4 H3C2 HERC3 HOXA7 HOXA9 HOXB7 HOXB8 HOXC13 HOXC4 HOXC5 HOXC6 HSPA2 HSPD1 HSPE1 IDH3G IKBKG IMPACT IMPDH2 IRAK1BP1 IRF6 LRIF1 LRRIQ3 MAGT1 ME3 MFSD2B MOB4 MPRIP NAP1L5 NDUFA1 NEK11 NHLRC1 NKX6-2 NR1H3 OGFR P4HTM PAK6 PCDHGA1 PCDHGA10 PCDHGA11 PCDHGA12 PCDHGA2 PCDHGA3 PCDHGA4 PCDHGA5 PCDHGA6 PCDHGA7 PCDHGA8 PCDHGA9 PCDHGB1 PCDHGB2 PCDHGB3 PCDHGB4 PCDHGB6 PCDHGB7 PDE12 PKIB PLD6 PON1 PON3 PPP1R3C PRAME PRRT1 PXMP4 QRICH1 RASGRF1 RFESD RNF113A RTL8A RXRB SLC9B1 SLC9B2 SLFN13 SMARCA5 SORCS3 SSR4 STMN1 TICAM2 TIMM21 TMED7-TICAM2 TMEM176A TMEM176B TNNI3K TNXB TRIM15 TSTD1 USF1 UXT VARS2 ZNF433 ZNF528 ZNF577 ZNF594 ZNF649 ZNF674 ZNF763 ZSWIM2

Column: pone.0098330.s005.xlsx-Hypomethylated_NCCIT-AC074091_1
Genes (48): ALX4 BLCAP CCDC121 CCDC169 CCDC169-SOHLH2 CYB561D2 CYBA EPHX3 EPM2AIP1 GATA4 GATM GNAS GPN1 HOXA3 KCNQ1 MLH1 MUCL3 MVD NAXD NEK9 NNAT NPRL2 NTPCR PEX10 PQBP1 PRAF2 RUNX3 SLC60A2 SOHLH2 SOX2 SPATA31H1 TFCP2 TIMM17B TMCO1 TRIM4 UPK3A VENTX WDR45 ZCCHC9 ZFP30 ZFP42 ZKSCAN7 ZNF197 ZNF501 ZNF502 ZNF512 ZNF607 ZNF660

Column: pone.0098330.s005.xlsx-Enriched_H3K4me3_TCam-2-NAV1
Genes (177): AACS ACSF2 ADHFE1 ALG10 ALG10B ANKMY2 ANKRD30BL APOBEC1 ARHGAP28 ATF3 ATN1 BAG4 BCL11A BCOR BHLHE41 BRD8 BROX BTG2 C12orf57 C7orf25 C8orf76 CACNA1C CCDC200 CCND2 CD9 CEBPD CEP95 CHD7 CLN8 CLXN COMT CPNE8 CSKMT CWC27 DGCR6L DLC1 DLG2 DMRT2 DNAAF10 DNAJC22 DOK1 EBF2 ENO2 ERGIC2 ESRP1 FAM161A FAR2 FIGNL2 FOSL2 FOXJ2 FSCN1 GATA4 GATC GLDC GLIS3 GPRC5A GTF2H3 HAAO HADHB HCAR1 HDAC9 HEY1 HHAT HOXB13 IER5 INSYN2B INTS13 IRF6 ISCU ITPKB KANK1 KCTD15 KDM2B KDM4C KIF26B KRAS LAD1 LHX4 MAPK1 MED15 MEIS1 MORN2 MPHOSPH10 MRPL15 MYOM2 NABP1 NDUFAF7 NEURL1 NFE2L1 NFIB NMNAT2 NR2F2 NUAK2 NXPH1 OR1F1 OR2V2 PAX2 PDE4DIP PDGFRA PEX13 PHLDA3 POM121L12 PPIL2 PPM1F PRAME PREPL PRKAR1B PRSS16 PSEN2 RAB15 RAB4A RARG RASA3 RBMX REG3G RGS9 SATB2 SCARF2 SCNN1A SDC2 SDCCAG8 SDF2L1 SGK1 SINHCAF SIX3 SKA2 SLC2A13 SLC32A1 SLC38A1 SLC39A10 SLC4A8 SLCO5A1 SMARCA2 SOCS3 SOX1 SOX14 SOX17 SP8 ST3GAL1 STK3 SUGCT TBX3 TBX5 TDRP TEAD4 TEX14 TGS1 TLN1 TMEM132D TMEM18 TMTC1 TNFSF9 TNRC18 TNS3 TOP3B TP53INP1 TRAPPC9 TRIM2 TRIM7 TSHZ3 TSPAN9 TWIST1 UBE2L3 VTI1A WASHC5 YDJC YPEL1 YWHAZ ZCCHC17 ZFHX4 ZIC1 ZNF184 ZNF217 ZNF251 ZNF281 ZNF606 ZNF692

Column: pone.0098330.s005.xlsx-Enriched_H3K4Me4_NCCIT-TBL1XR1
Genes (274): A2ML1 ACTL6A AIDA AIRIM AKAP7 AKIRIN1 AKIRIN2 ALG3 ANKRD13C AP2M1 ATP11B ATP5IF1 ATP5PB AUNIP AUTS2 BAMBI BCAS2 BMS1 C1QBP CACHD1 CAMTA1 CCDC39 CCNL2 CCT4 CDC123 CDC14A CDCA5 CDH6 CEBPZ CHD2 CLIC4 CLSTN1 COPS2 CRYZ CSNK1A1 CTDNEP1 CTH DCLRE1B DCUN1D1 DDI2 DDOST DDX5 DEPDC1 DNAI4 DNAJC11 DNAJC19 DNAJC8 DNMT3B DNTTIP2 DPYSL3 DR1 EEF1G EIF3I EIF4G3 EMC1 EMC8 EYA3 FGFR1OP2 FIRRM FUBP1 FXR1 FZD7 GGPS1 GNB4 GNG5 GNL2 GNL3L GPATCH3 GPATCH8 GSE1 H2AC18 HADHA HARS1 HNRNPF HNRNPR HP1BP3 HSPA8 HUWE1 ID1 ID3 IFFO1 IFT22 IGF2BP2 ILF2 ILF3 IMP3 INKA2 JARID2 KANSL1 KCMF1 KCNMB3 KCTD7 KDM1A KDM5C KHDRBS1 KIF20A KIF2C KLF8 KLHL21 KPNA6 KTI12 LSM1 MCEE MCL1 MCTS2 MECR MEX3B MFN1 MGST1 MRM3 MRPL18 MRPL46 MRPS15 MTF2 MTHFR MTPAP MTREX MYSM1 NACA NCDN NDC1 NDUFAF5 NDUFB5 NECAP2 NFIA NHSL1 NIPA2 NPM1 NRDC NUCLEOLIN NUF2 OSBPL9 PAK1IP1 PARL PEAK1 PELP1 PEX11B PIK3CA PLPP3 PNO1 PNRC2 PPP1R8 PRDX1 PROSER1 PRP4K PRPF18 PRPF38A PRPF38B PSMA2 PSMB1 PSMB2 PUM1 PUS10 RAD17 RANBP9 RBMXL1 RDX RERE RGMA RLF RPA2 RPL10A RPL11 RPL12 RPL17-C18orf32 RPL22 RPL26 RPL27 RPL35A RPL36A RPL37 RPL37A RPL39 RPL4 RPL5 RPL9 RPLP1 RPS14 RPS18 RPS23 RPS25 RPS27 RPS28 RSBN1 RSRP1 S100PBP SART3 SASS6 SCO1 SDHB SDHD SEC11A SERBP1 SET SFPQ SFT2D1 SIKE1 SIN3A SKP2 SLC16A1 SLC22A23 SLC2A14 SLC2A3 SLC30A7 SLC71A1 SMIM12 SNRNP40 SNRPN SNX5 SOX2 SREK1IP1 SRPRA SRRM1 SRSF10 SRSF11 SRSF4 STIL SUPT6H SYT6 TAF12 TENT5B TFAP2A THRAP3 TMCO1 TMEM222 TMEM248 TMEM59 TOP3A TRA2B TRAPPC13 TRIAP1 TRMT1L TRO TSACC TSPYL2 TSR1 TSR2 TTC14 TYW5 UBA5 UBE4B UQCRH URB2 USP1 USP13 USP48 VASH2 VAT1L WASF2 WDHD1 WDR3 WDR83 WRNIP1 YME1L1 YTHDF2 YWHAE ZIC3 ZMAT3 ZNF107 ZNF138 ZNF273 ZNF326 ZNF486 ZNF512 ZNF626 ZNF639 ZNF644 ZNF680 ZNF718 ZNF736 ZNF90 ZNF92 ZNRD2 ZXDB

Column: pone.0098330.s005.xlsx-Enriched_H3K27ac_TCam-2-DNMBP-AS1
Genes (375): ABCC12 ABCC2 ACER2 ADGRD1 AFAP1 AGO2 AHNAK AICDA AKAP12 ALDH2 ALG10 ALG10B AMN1 AMOTL2 ANKRD30BL ANKRD46 ANKRD55 ANO2 APBB2 ARFGEF1 ARHGAP31 ARHGAP42 ARID5B ASAP2 ATF7IP ATN1 ATP11A AXIN2 AZIN1 BAZ2A BCL11B BICD1 BMPR1A BNC2 BOC C11orf96 C12orf75 C1D C5orf15 C8orf76 C9orf72 CAAP1 CABLES1 CAPN13 CAPN2 CCND2 CD9 CDC27 CDC42EP4 CDH1 CDH4 CDH5 CEBPD CFAP126 CHD6 CHD7 CHRNA6 CHST12 CHST3 CILP CLDN23 CLXN CNNM2 COL14A1 COL23A1 CPNE8 CREB5 CRYAA CSMD1 CSRP1 CTBP2 CUEDC1 CXCR4 CYP1B1 CYRIB DCTD DDIT4 DEGS1 DENND3 DEPTOR DHX40 EBF2 EEA1 EIF6 EIPR1 ELF3 ELMO1 EMP1 EPCAM ERICH1 ETV3 EVX1 FAM209B FAM20A FAM20C FASN FGFR2 FIGNL2 FLNB FOXJ2 FOXK1 FOXK2 FOXN3 FRMD6 FSCN1 GADD45B GALC GALNT2 GAPDH GLDC GLIS3 GLUL GMPR GPAT4 GPER1 GPR37L1 GPR6 GPRC5A GRB10 GRHL2 GRK5 GSN HAAO HEY1 HS6ST1 ICOSLG ID2 ID4 IER5 IER5L IGF2BP1 IGSF23 IL6 IL6R IL6ST INSYN2B IRF2BP2 IRF2BPL IRF8 IRX1 ITPKB JADE2 JAG1 KANK1 KANK4 KCNK9 KCNMB1 KCTD15 KDM2B KDM4B KDM4C KIF26B KIFC3 KLF4 KLF5 KLRB1 KRAS KRT8 KRTCAP3 L1TD1 LBH LBR LCLAT1 LMNA LPIN1 LRATD2 LRRC74A LYN LYZL1 MAD1L1 MAPK1 MED15 MFAP5 MGAT1 MLN MMD MRPL15 MRPL35 MRPS23 MRPS28 MSX2 MTA3 MTCL1 MTFR1 MTSS1 MXRA7 MYO1B NABP1 NANOG NAV2 NAXD NCALD NCOA2 NCOR2 NDRG1 NEURL1 NFIB NINJ2 NMNAT2 NPFFR2 NRROS NSD1 NSMAF NTF3 NUAK1 NUAK2 NUDT1 NVL OCM OGDH PARD6B PARP11 PBX1 PCDH1 PDE4DIP PGS1 PHC1 PHLDA3 PITPNC1 PKP1 PKP2 PLB1 PLEC PLEKHG6 PLIN2 PLXNA2 PLXND1 PMAIP1 PNLDC1 PODXL PPIF PPIL2 PPM1F PPP1R3B PRAME PRDM1 PRDM14 PRKAR2B PRLR PRMT8 PSEN2 PSKH2 PTDSS1 PTK2 PTK7 PTPRF PXDN PXN PYGB RAB4A RAPGEF1 RBFOX1 RBPJ RCOR1 REEP3 RFLNA RGS9 RHOU RHPN2 RIMKLB RMI2 RNF130 RUFY1 SACK1A SAP30BP SASH1 SAT1 SCARB1 SCGB1A1 SCNN1A SDC2 SDK1 SEC14L1 SEC61G SEMA4A SEMA6A SERTAD2 SGK1 SHB SHISA3 SIK1 SINHCAF SLAMF1 SLC16A5 SLC23A2 SLC2A3 SLC39A10 SLC45A4 SLC4A8 SLC6A6 SMAD7 SMARCA2 SMYD2 SMYD3 SNRPE SOX1 SOX13 SOX17 SP2 SPMIP3 ST3GAL1 ST6GALNAC1 STK10 SUGCT SULF1 SUN1 TAF1B TBC1D14 TBC1D8 TBCD TBL1X TBX3 TCIM TDRP TEAD4 TFAP2C TGOLN2 TMCC1 TMEM114 TMEM131L TMEM132D TMEM17 TMEM18 TMEM242 TMEM87B TMTC1 TNFRSF1A TNNT2 TNRC18 TNS3 TOB1 TOMM7 TOP3B TPM1 TPRA1 TRAF3IP2 TRIB1 TRIB3 TRIM2 TRIM8 TRPC6 TSHZ3 TSPAN11 TSPAN18 TSPAN9 TUBA1C UBE2L3 ULK1 UMPS VAMP7 VASH1 VAV2 VGLL4 VPS37C VSNL1 VWF WDR26 WEE1 WWC1 WWP2 XXYLT1 YPEL1 YWHAZ YY1 ZFHX3 ZFP36L1 ZFP36L2 ZHX2 ZMYND8 ZNF217 ZNF511 ZNF516 ZNF532 ZNF706 ZNF750

Column: pone.0098330.s005.xlsx-Enriched_H3K27ac_NCCIT-AUTS2
Genes (19): CACHD1 CCDC39 CD83 CLEC3A DAB1 EFNA5 IQGAP2 JARID2 KLHDC7A MAP3K7 NFIA RERE RGMA ROR1 SLCO3A1 SOX2 STK32A TBL1XR1 USP13

Column: pone.0098330.s005.xlsx-Overexpressed_TCam-2-gene_symbol
Genes (227): ACSF2 ACTG2 ADAMTS9 ADGRG1 AFAP1 ANAPC4 ANGPTL4 ANXA1 ANXA3 ARHGAP23 ARHGAP28 ARID5B ASIC1 ASIC2 ATP6AP1 BTBD6 BTG2 C1orf115 C5orf46 C8orf76 CABLES1 CABYR CACNA2D2 CARD11 CCDC102A CCDC92 CD34 CD99 CDC50B CDH1 CDH3 CDKN1A CEBPD CFLAR CHCHD5 CHODL CHST12 CHST3 CLDN7 CNR1 COL17A1 COL1A2 COL23A1 COL4A1 COL4A2 COMT CRB3 CSRP1 CST1 CST3 CTXN1 CUEDC1 CXCL14 CXCR4 CYFIP2 CYP1B1 DCTN5 DGCR6 DGCR6L DHRS3 DNLZ DPEP3 DUSP23 EDN1 EFEMP1 EFR3A ENC1 ENO2 EPCAM F2RL1 FAM20A FAR2 FBLN5 FBN2 FLNC FNDC4 FNDC5 FOLR1 FRMD6 GALNT16 GAS6 GLIPR2 GMPR GPER1 GPX2 GSN GTPBP6 HCAR1 HEG1 HIC2 HRAS IAH1 IER3 IGF1 INA IRAK1 IRX6 ITGAV ITGB5 ITM2C ITPKB KANK1 KCNK12 KLHL42 KRT19 KYNU LAD1 LAMA4 LAMA5 LANCL2 LTBR LY6E MAPK13 MFAP5 MSC MSRA MT1E MT1F MT1G MT1H MT2A MTCL2 MX1 NANOG NANOS3 NBL1 NCALD NDRG1 NETO2 NFIB NFKB2 NFKBIA NMNAT2 NOTCH3 NUAK1 OVOL2 P3H2 PCSK5 PHLDA3 PI4KA PITX1 PLEKHG3 POLE4 PPM1F PPP1R16B PRAME PROM1 PROM2 PSD3 PSEN2 PSTPIP2 PVR PYGB RAB15 RASD1 RASSF2 RCN1 RHOBTB3 RNASE1 SACK1H SCNN1A SDC2 SDF2L1 SEMA6A SERPINE2 SERTAD4 SGK1 SH2D4A SLC16A10 SLC25A29 SLC25A38 SLC38A1 SLC39A8 SLITRK2 SMAGP SOSTDC1 SOX15 SOX17 SPARC SPINT2 SPSB2 ST14 STARD10 STMN3 SUSD2 TAC3 TACSTD2 TAGLN TCL1A TEAD4 TENM4 TFAP2C TFDP1 THEM6 TKTL1 TMEM106C TMEM132A TMEM178A TMEM191B TMEM62 TMTC1 TOP3B TP53INP1 TRIB3 TRIL TRIM8 TSHZ3 TUBGCP2 TYRO3 VAMP8 VASH1 VENTX VGF VSNL1 VWA1 WASL WFS1 WWC1 WWC3 XAGE1A XAGE1B XAGE2 ZFHX3 ZHX2 ZNF219 ZNF428 ZNF467

Column: pone.0098330.s005.xlsx-Overexpressed_NCCIT-gene_symbol
Genes (129): ACAT2 ACTL6A AGPS ALDOC AP1S2 ARMCX2 ARRB1 ASS1 ATF6 BCAT1 BEND5 C1QBP CACHD1 CCDC28B CCNB1IP1 CD24 CDH6 CFAP68 CHCHD10 CHEK1 CIB1 CKMT1A CLCNKA COX10 CPS1 CRABP1 CSRP2 CTAG2 CTSC CYB5D1 CYBA DDIT4 DNMT3B DPPA3 DPYSL3 DPYSL4 DRAXIN ECI2 FADS1 FAM131A FOXRED1 FXR1 GAL GCNT2 GDF3 GFPT2 GJA1 GMDS GPX1 GTSF1 H2AC6 HDHD5 HEY2 HMGN4 HPRT1 HS3ST3A1 IGFBP2 IL13RA2 IQGAP2 JARID2 LANCL1 LDB2 LIN28A LOX MAD2L2 MAF MAP1LC3B MARCKS MGST1 MLLT11 MORF4L2 MRPL18 MRPL47 NDUFB5 NIPSNAP1 NME4 NNAT NR5A2 NUDT7 PDZD4 PFAS PFKFB4 PHACTR4 PIMREG PKIB PMP22 PNMA2 POLR3G PPP2R2B PTPRZ1 RARRES2 RCOR2 RHCE RHD RPA2 RPRM SDHD SFRP2 SH3BGRL SLC37A4 SNRPN SNURF SOX2 SOX21 SOX8 STC1 STX8 SYT11 TAF12 TCEAL2 TCEAL3 THY1 TIMP4 TMCO1 TMEM256 TMEM266 TPST2 TUBB2B UGP2 UPK1A USO1 VASH2 VCAN WDR72 ZFP42 ZIC2 ZIC3 ZMYM6 ZNF512
